Source: Rummagene, which extracts columns of genes from supplementary tables. Genes are given as human symbols even where the study used another organism, and not in the table's order.

Genes (1784): A4GNT, AADACL3, ABCB4, ABCB9, ABHD16B, ABHD3, ABLIM1, ABRA, ABT1, ACACA, ACADSB, ACBD3, ACE2, ACER1, ACMSD, ACOT12, ACP3, ACSBG2, ACSF3, ACTB, ACTL6A, ACTR3, ACTR3B, ACVR1, ACVR1C, ADAM21, ADAMTS20, ADCK1, ADGRA3, ADGRG1, ADGRG6, ADGRL2, ADI1, ADIPOQ, ADIRF, ADORA2A, ADPGK, ADRA2B, ADRB1, AEBP2, AFF2, AFP, AGFG1, AGPS, AGTR2, AHSG, AIFM2, AKR1D1, AKT1S1, ALDH1A1, ALDH1L1, ALDH3A1, ALDH7A1, ALDOA, ALG1, ALX1, AMER1, AMFR, AMTN, ANGPT1, ANKEF1, ANKH, ANKRD13B, ANKRD17, ANKRD46, ANKRD55, ANKZF1, ANP32A, ANXA1, ANXA13, ANXA7, AP1S3, AP2A2, AP2S1, APCDD1, API5, APOB, APP, AQP2, AQR, AR, AREG, AREL1, ARF4, ARF6, ARFGEF1, ARFGEF3, ARGLU1, ARHGAP18, ARHGAP26, ARHGAP32, ARHGEF17, ARHGEF19, ARHGEF38, ARHGEF40, ARL4D, ARMC9, ARMCX1, ARPC1A, ARRB1, ARRDC4, ARV1, ASAH1, ASB1, ASB8, ATAD1, ATF4, ATF7IP, ATP10A, ATP11A, ATP13A3, ATP23, ATP2C2, ATP5MC3, ATP5MF, ATP6V0D2, ATP6V0E2, ATP6V1C1, ATP6V1C2, ATP6V1G3, ATP9A, ATPSCKMT, ATXN10, AZGP1, AZIN1, B3GNT2, B3GNT5, B4GALT1, BAIAP2L1, BARX2, BATF3, BCAR1, BCAS1, BCAS3, BCDIN3D, BCL11B, BCL2A1, BCL6, BCORL1, BDNF, BEX4, BICD1, BIRC3, BLK, BLOC1S5, BLTP3B, BMP10, BMP6, BMPR1B, BNC2, BNIP1, BNIP3, BORCS5, BORCS6, BPNT1, BRD3, BRINP1, BRINP3, BRIP1, BRPF3, BSPH1, BTBD17, BTC, BTRC, C1QL3, C2CD4D, C5AR2, C8B, CA5A, CA8, CACNA1G, CACNB2, CACNG5, CALB1, CALR, CAMK1G, CAMK2N1, CAND1, CAPN7, CAPRIN1, CAPZB, CARF, CARHSP1, CARS1, CASKIN1, CASP3, CBLB, CBX3, CBX8, CCDC12, CCDC150, CCDC158, CCDC159, CCDC28A, CCDC34, CCDC50, CCDC54, CCDC6, CCDC61, CCDC69, CCDC70, CCDC80, CCDC82, CCDC85A, CCER1, CCL24, CCL26, CCM2L, CCN2, CCND1, CCND2, CCNH, CCNI, CCR4, CCSER1, CCT6B, CCT8, CD164L2, CD276, CD2AP, CD7, CD72, CD83, CD99, CDC16, CDC50A, CDC50B, CDH18, CDH19, CDH2, CDH20, CDH6, CDHR3, CDK16, CDK18, CDK5R2, CDK5RAP2, CDKN1C, CDKN2B, CDKN2C, CDNF, CDO1, CDPF1, CDX1, CEBPB, CEBPD, CEP131, CEP19, CEP43, CEP57L1, CEP85L, CETN3, CFAP157, CFAP58, CFAP92, CGGBP1, CGNL1, CH25H, CHAT, CHCHD6, CHD7, CHGA, CHI3L1, CHID1, CHST1, CHST15, CHST4, CHST7, CIB4, CILP, CIMIP4, CITED1, CLCF1, CLDN14, CLDN4, CLEC3B, CLEC9A, CLN6, CLN8, CLPTM1, CLVS2, CMIP, CMTR2, CNDP2, CNFN, CNGB1, CNN3, CNOT11, CNRIP1, CNTN1, CNTNAP5, COBL, COG6, COL11A1, COL13A1, COL14A1, COL3A1, COMP, COPG1, CPE, CPEB2, CPLANE2, CPN2, CPNE2, CPS1, CPZ, CRADD, CRB3, CRBN, CREB3L1, CRH, CRIM1, CRIP3, CRMP1, CRPPA, CRTC1, CRYAA, CSF1, CSNK1D, CSNK2A2, CSRP1, CSRP2, CSTF2, CT83, CTBP2, CTCF, CTDP1, CTDSPL, CTNND1, CTSC, CTSZ, CTTNBP2NL, CTU1, CUTC, CXCL9, CXXC1, CXXC5, CYFIP2, CYLC2, CYS1, CYSLTR2, CYTH1, CYTH4, DACH1, DACT1, DAD1, DAP3, DAPK3, DBF4B, DBN1, DBT, DCAF6, DCN, DCPS, DCUN1D4, DDIT4, DDIT4L, DDX18, DDX21, DDX43, DEAF1, DEFB116, DELE1, DENND1A, DENND1B, DEPDC1B, DES, DET1, DGKQ, DHCR24, DHCR7, DHPS, DHRSX, DIRAS3, DKK2, DLD, DLK1, DLL1, DMPK, DNAH5, DNAH9, DNAJA4, DNAJB11, DNAJB7, DNAJC3, DNASE1, DNASE1L1, DNMBP, DNTT, DOCK3, DOCK9, DOK4, DOK5, DOLPP1, DOP1B, DPH1, DPH6, DPP4, DPPA4, DPY19L2, DPYSL5, DSC3, DSCC1, DST, DSTYK, DTNA, DTX4, DUSP1, DUSP10, DUSP22, DUSP4, DUSP9, DUT, DYNC1H1, DYNLL2, DYNLRB2, E2F8, EBAG9, EDA2R, EDEM3, EDN1, EDN3, EEA1, EEF2, EFCAB11, EFHB, EFNA1, EFR3A, EGFLAM, EGLN3, EGR1, EGR3, EIF5, EIPR1, ELAPOR2, ELF3, ELMO1, ELOC, ELP2, EMC10, EMC2, EML1, EML4, EMP1, EMX2, EN2, ENHO, ENPP6, ENTHD1, ENTREP1, EOMES, EPAS1, EPB41, EPB41L1, EPC2, EPDR1, EPHA6, EPHA7, EPHB1, EPHB4, EPM2A, EPN1, EPS8L3, ERCC1, ERCC4, EREG, ERICH1, ERICH6, ESM1, ETFDH, ETS2, ETV4, EVX1, EXOC2, EXOC5, EXOSC4, EXOSC9, F3, F5, FABP5, FADS2, FAIM2, FAM114A2, FAM120B, FAM124B, FAM131A, FAM131C, FAM133B, FAM167A, FAM180A, FAM204A, FAM221A, FAM25A, FAM3D, FAM43A, FAM47C, FARP2, FASLG, FAT1, FAT3, FBH1, FBLN2, FBLN5, FBXL17, FBXL4, FBXO11, FBXO40, FBXO8, FECH, FEM1C, FER, FGD2, FGF1, FGF12, FGF18, FGF2, FGGY, FHDC1, FHIP2A, FHL5, FIGNL1, FIGNL2, FIS1, FLAD1, FLI1, FLNB, FLVCR1, FLYWCH2, FMN1, FNIP2, FOS, FOSB, FOSL2, FOXA1, FOXB1, FOXD1, FOXD3, FOXF1, FOXJ2, FOXL2, FOXN3, FOXN4, FOXO6, FOXP4, FOXQ1, FOXRED2, FRK, FRMD3, FRMD4A, FRMD6, FRMPD4, FSBP, FSCN1, FSTL5, FTH1, FUNDC1, FUT8, FXYD2, FXYD4, FYN, FZD1, FZD10, FZD2, FZD8, GABPA, GABRB3, GABRD, GABRG1, GABRP, GAD1, GADD45GIP1, GALK1, GALNT15, GALNT6, GALNT8, GAPT, GARIN1B, GAS1, GAS6, GATA3, GATA5, GATA6, GBE1, GC, GCAT, GCG, GDI2, GEM, GET3, GFI1, GFPT1, GFPT2, GFRA4, GHITM, GHSR, GID8, GINS2, GINS3, GIPC3, GJA9, GLIPR1, GLIS2, GLRB, GLRX3, GNB5, GNL3L, GNLY, GOLGA3, GOLGA7, GOLGB1, GOT2, GP1BB, GPA33, GPAA1, GPATCH2L, GPD1L, GPER1, GPR139, GPR143, GPR153, GPR155, GPR156, GPR180, GPR25, GPR26, GPR31, GPR33, GPR35, GPR37, GPR65, GPR85, GPRC5D, GRAMD1A, GRB7, GRHL2, GRHL3, GRIA3, GRIN2A, GRM4, GRM5, GRPEL1, GRPR, GSDMA, GSE1, GSG1L, GSPT1, GTF2B, GUCY1A2, HAAO, HACE1, HACL1, HADHB, HAO1, HAPLN1, HAPLN4, HDAC11, HDAC2, HDAC4, HDGFL1, HDX, HELLS, HEMK2, HERC3, HES1, HES5, HEXIM2, HEY2, HEYL, HFM1, HGF, HHEX, HIF1A, HIGD1C, HK2, HKDC1, HMGA1, HMGB2, HMGB3, HMGN2, HNF1B, HNF4A, HNRNPA0, HNRNPR, HOPX, HOXA10, HOXB13, HOXC10, HOXC12, HOXD1, HOXD8, HPDL, HRH2, HRH4, HRK, HS3ST2, HS6ST2, HSBP1, HSD17B12, HSDL2, HSF2BP, HTR2C, HTR5A, HUNK, HVCN1, HYLS1, IBA57, ICA1, ID2, IDNK, IFFO2, IFI30, IFIT2, IFIT5, IFRD1, IFT22, IGF2BP3, IGFBP4, IGSF23, IHO1, IKBKB, IKZF2, IL10RB, IL1RAPL2, IL1RN, IL2RA, IL33, IL7, IL9R, ILF3, ILKAP, INCENP, ING3, INHBB, IPO11, IPO13, IPO8, IQSEC1, IRAG1, IRAK4, IRF2BP2, IRF2BPL, IRF6, IRF8, IRS2, IRX3, IRX4, IRX6, ISL1, ISL2, ITGA11, ITGA5, ITGB1, ITGB2, ITGB8, ITPRIPL1, IVD, JAK1, JAKMIP1, JAKMIP2, JOSD2, JUN, JUP, KANK4, KAT6A, KATNAL1, KATNB1, KBTBD3, KCNA4, KCNB2, KCNE4, KCNF1, KCNG1, KCNJ1, KCNJ12, KCNJ2, KCNJ3, KCNJ6, KCNJ9, KCNK13, KCNK3, KCNRG, KCNU1, KCTD12, KCTD15, KDM2B, KDM5C, KDR, KDSR, KERA, KHDRBS3, KIAA0319, KIAA1217, KIAA2013, KIF12, KIF25, KIF2C, KIT, KLF10, KLF14, KLF16, KLF6, KLF9, KLHDC9, KLHL12, KLHL15, KLHL29, KLHL31, KLK14, KPRP, KRT14, KRT24, KRT77, KRT79, KTN1, LACTB, LAMA3, LAMC1, LAMC3, LAMP5, LAPTM4B, LAX1, LCA5, LCOR, LCORL, LDLR, LDLRAD3, LEF1, LEP, LGALS2, LGI2, LGMN, LHFPL7, LIG4, LIMK2, LINGO2, LINGO3, LMO4, LMTK1, LMX1B, LONP2, LONRF3, LPAR1, LPXN, LRATD1, LRFN2, LRFN3, LRFN5, LRP10, LRP12, LRRC10, LRRC20, LRRC49, LRRC69, LRRC74A, LRRC8C, LRRFIP2, LRRK1, LRTM3, LY6E, LY86, LY96, LYNX1, LYPD6, LYPLAL1, LYSMD3, MAB21L3, MACC1, MAD2L1, MAFA, MAFB, MAGEF1, MAN2A1, MAP2K4, MAP2K6, MAP3K1, MAP3K10, MAP3K14, MAP4K4, MAPK15, MAPK8IP2, MAPKAP1, MAPRE1, MARCHF1, MARCHF10, MARCHF7, MARS2, MASP2, MATN1, MBD2, MBIP, MC2R, MCRS1, MCTP2, MDGA1, MDGA2, MEAK7, MECOM, MECP2, MED13, MED27, MED28, MEF2C, MEIOC, MEIS1, MEIS2, MEOX2, MEP1B, MESD, METAP2, METTL16, METTL17, METTL25, MEX3C, MEX3D, MFSD6, MGARP, MGAT5, MGLL, MIB1, MICAL3, MIS18A, MISP, MISP3, MLC1, MLEC, MLIP, MLN, MLXIP, MMAB, MMD, MMP2, MN1, MNX1, MOB1B, MOGAT1, MON2, MOSPD1, MPHOSPH9, MPP7, MPV17L, MPZ, MRGBP, MRM1, MRM2, MROH5, MRPL17, MRPL21, MRPL23, MRPL33, MRPL39, MRPS25, MRPS34, MRPS5, MRTFB, MS4A2, MSRB3, MSTO1, MTCH1, MTERF1, MTFR1, MTIF2, MTMR11, MTMR7, MTUS1, MTX1, MTX2, MXRA7, MYADM, MYBL1, MYBPC2, MYBPHL, MYC, MYCN, MYH13, MYH14, MYH9, MYLK3, MYLK4, MYMK, MYO3B, MYO5B, MYO9A, MYOF, MYOM2, N4BP1, NAA60, NAF1, NAMPT, NANS, NAPG, NARF, NARS2, NAV3, NCAM1, NCAM2, NCK2, NCOA3, NDFIP2, NDRG1, NDST3, NDUFA10, NDUFB4, NDUFV2, NDUFV3, NEDD1, NEO1, NES, NET1, NEU2, NEU3, NEU4, NEURL1B, NFAM1, NFE2L3, NFKB1, NFKBIA, NFKBIE, NFKBIZ, NFS1, NFYB, NHLH1, NIPSNAP2, NKPD1, NKX6-1, NKX6-3, NLGN3, NMT1, NOD1, NOG, NOP2, NOVA2, NPR3, NPY, NR0B1, NR1I2, NR2C2, NR2E1, NR2F1, NR4A3, NRBF2, NRG1, NRIP1, NRIP2, NRSN1, NSMCE3, NSMCE4A, NSUN7, NT5C3A, NT5DC1, NTM, NTRK3, NUDT14, NUP160, NUP205, NUP42, NUP50, NXPH2, OGFRL1, OLFM3, ONECUT1, ONECUT2, OPA1, OPRD1, OSBPL11, OSBPL7, OSBPL9, OSGIN1, OSM, OTOP2, OTUD5, OTUD7A, OTX1, OXR1, OXSM, PABPC4L, PADI2, PADI6, PAFAH1B1, PAK3, PALS1, PAM, PAN3, PANX2, PAPSS1, PAQR8, PARD3, PARM1, PARP11, PARP9, PARVA, PATL1, PAX1, PAX6, PAX7, PAX8, PAX9, PBK, PCBD1, PCDH1, PCDH10, PCDH7, PCF11, PCMTD1, PCSK6, PDCD1LG2, PDE11A, PDE12, PDE7A, PDGFA, PDK4, PDLIM1, PDP1, PDRG1, PDS5B, PDZK1IP1, PDZRN3, PECAM1, PELI2, PELO, PEMT, PEX26, PFDN4, PFKP, PGAP1, PGBD5, PGD, PGGT1B, PGRMC2, PHACTR3, PHF14, PHF20, PHF3, PIAS2, PICALM, PICK1, PIGK, PIGN, PIK3CG, PIK3R5, PIK3R6, PIM3, PITPNA, PITRM1, PITX2, PIWIL3, PJA1, PKD1L2, PKDCC, PKHD1, PKN2, PKNOX1, PLA2G12A, PLA2G12B, PLCG1, PLEKHB2, PLN, PLOD1, PLPP2, PLPPR5, PLS1, PLXNB1, PLXNC1, PM20D1, PM20D2, PMAIP1, PMEPA1, PMS1, PNMA2, POC1A, PODXL2, POLA1, POLR2B, POLR2H, PON1, POU2AF3, POU2F3, POU3F3, POU4F1, POU4F2, PPARA, PPCDC, PPCS, PPEF2, PPM1D, PPM1K, PPP1CB, PPP1R12A, PPP1R14A, PPP1R1A, PPP1R7, PPP2CB, PPP2R1B, PPP2R2C, PPP2R3A, PPP5C, PRCD, PRDM1, PRDM14, PRDM16, PRDM6, PRDX6, PREX1, PRKAR1B, PRKCD, PRKCE, PRKD1, PRKD3, PRKG2, PRKRIP1, PRMT6, PROK1, PROX1, PRR16, PRR36, PRR5L, PRRG1, PRSS2, PRSS22, PRSS23, PRSS36, PRTFDC1, PRXL2A, PRXL2C, PSMB10, PSMD13, PSMD7, PSMG3, PTBP1, PTER, PTGES, PTGES3, PTGS2, PTH2R, PTN, PTP4A1, PTPN1, PTPN14, PTPN18, PTPN6, PTPRC, PUDP, PYGO1, QDPR, QKI, RAB13, RAB2A, RAB30, RAB33B, RAB36, RAB3C, RAB4A, RAB5A, RAB6A, RABIF, RAC2, RAD18, RAD23B, RAD51B, RALB, RAP2A, RARB, RASSF3, RBM19, RBM27, RBM28, RBMS3, RBPJ, RCN2, REC114, REN, RFC2, RFC3, RFLNA, RGMA, RGN, RGS14, RGS17, RHOB, RHOBTB1, RHOBTB2, RHPN1, RIC8B, RMDN2, RNASEH1, RNF144A, RNF151, RNF152, RNF168, RNF19A, RNF20, RNF212B, RNF7, ROPN1L, RPAP3, RPF1, RPGRIP1L, RPL3, RPL38, RPL6, RPLP1, RPP40, RPS12, RPS6KA1, RPS6KA2, RPS6KA5, RPTN, RPUSD4, RRAS2, RRN3, RSAD2, RSPH1, RSU1, RTCA, RTL8C, RTN4RL2, RUNX1, RUVBL1, RXFP1, RXYLT1, RYR2, S100A9, S100G, S1PR1, S1PR4, SACK1B, SACM1L, SAE1, SALL1, SALL3, SAP18, SARDH, SASH3, SATB1, SAYSD1, SBK2, SC5D, SCAPER, SCARB1, SCARF1, SCD5, SCG5, SCN4A, SCNN1B, SCTR, SCUBE1, SCUBE3, SCYL2, SCYL3, SDC2, SDE2, SDF4, SDHB, SDHD, SDK1, SDK2, SEC14L1, SEC16B, SEC22B, SEC22C, SEC24D, SEC61B, SEC62, SECISBP2, SEH1L, SEL1L, SELENBP1, SENP1, SENP2, SENP6, SEPTIN7, SERBP1, SERHL2, SERINC2, SERPINB12, SERTAD2, SETD4, SFTPD, SGCA, SGCZ, SGMS2, SGPP1, SGPP2, SH2B1, SH2D4B, SH2D6, SH3BGRL2, SH3BP1, SH3GL2, SH3TC2, SHANK2, SHH, SHMT1, SIAH2, SIDT2, SIK1, SINHCAF, SIX2, SKAP1, SKIDA1, SKOR1, SLAMF6, SLC10A2, SLC14A2, SLC15A3, SLC16A5, SLC16A9, SLC22A15, SLC22A5, SLC24A3, SLC25A22, SLC25A26, SLC25A29, SLC25A47, SLC25A51, SLC25A53, SLC26A4, SLC29A1, SLC29A2, SLC2A12, SLC2A3, SLC30A1, SLC30A4, SLC30A8, SLC34A2, SLC34A3, SLC35A5, SLC35F3, SLC38A10, SLC38A11, SLC38A4, SLC39A11, SLC39A4, SLC3A1, SLC45A4, SLC46A1, SLC52A3, SLC5A3, SLC66A2, SLC6A14, SLC7A11, SLC7A5, SLC8B1, SLC9A3, SLCO3A1, SLF2, SLIT3, SLITRK5, SMAD6, SMAD7, SMARCA2, SMARCAD1, SMC2, SMCO3, SMIM1, SMIM10L1, SMPD3, SMTNL2, SMUG1, SMYD2, SNAI2, SNAP25, SNN, SNTB1, SNU13, SNURF, SNX10, SNX29, SNX6, SOCS6, SORL1, SOWAHC, SOX1, SOX11, SOX13, SOX3, SOX9, SP5, SP7, SPARC, SPART, SPATA17, SPATA18, SPATA6, SPATC1L, SPDL1, SPHK1, SPIN1, SPIN4, SPIRE1, SPON1, SPP2, SPRY4, SPTLC2, SPZ1, SRBD1, SRC, SRD5A2, SRP68, SRPK1, SRY, SSBP2, SSC4D, ST6GALNAC2, ST7, STARD10, STARD8, STAU2, STEAP3, STIM2, STK10, STK24, STK33, STK39, STMN2, STMND1, STN1, STOM, STRAP, STX17, SUGCT, SUGP2, SULF2, SUMO1, SUN1, SUPT4H1, SYAP1, SYNGR2, SYNJ2, SYNPR, SYPL2, SYT14, SYT6, SYT7, TAC4, TACR3, TAF1, TAF9B, TANC1, TAPT1, TARS3, TATDN2, TBC1D14, TBC1D15, TBC1D22A, TBC1D24, TBC1D30, TBC1D7, TBCD, TBL1X, TBL1XR1, TCEA3, TCEAL1, TCEAL8, TCEAL9, TCF15, TCF21, TDRD15, TDRD3, TEKT2, TENT4A, TENT4B, TES, TET1, TEX2, TFAM, TFAP2B, TFCP2L1, TGFA, TGFB2, THAP12, THEM6, THSD7A, THTPA, THY1, TIAM1, TICAM2, TIGD2, TIMP2, TJP2, TLE4, TLR2, TLR7, TLR8, TLX1, TM9SF2, TMC2, TMEM126A, TMEM130, TMEM144, TMEM150C, TMEM154, TMEM161B, TMEM163, TMEM174, TMEM179, TMEM185B, TMEM192, TMEM200B, TMEM200C, TMEM212, TMEM213, TMEM215, TMEM229A, TMEM232, TMEM233, TMEM248, TMEM33, TMEM59L, TMEM60, TMEM80, TMSB10, TMX1, TMX4, TNFAIP1, TNFRSF11A, TNFRSF11B, TNFRSF13B, TNFSF13, TNFSF8, TNIP2, TNRC6C, TOB1, TOB2, TOMM20, TPM4, TPT1, TRABD2B, TRAF3IP2, TRAIP, TRAM1L1, TRAPPC9, TREML2, TRIB2, TRIM24, TRIM29, TRIM33, TRIM50, TRIM62, TRIP10, TRPM3, TRPM7, TSC22D2, TSHZ1, TSPAN13, TSPAN17, TSPAN3, TSPAN5, TTC17, TTC23L, TTC27, TTC6, TTPAL, TTYH1, TTYH2, TUBB4A, TUSC3, TUT7, TWIST2, TXNDC12, TXNRD3, UBAC1, UBE2E3, UBE2T, UBL3, UBLCP1, UCK2, UEVLD, UHMK1, ULBP3, ULK4, UMPS, UNC5CL, UNC93A, URAD, URM1, USB1, USF3, USP1, USP2, USP26, USP35, USP42, UTP11, UTP23, VAPB, VDAC3, VLDLR, VPS37D, VPS41, VRK1, VRK2, VSTM2B, VWA5A, VWCE, WARS2, WASL, WBP4, WDR19, WDR36, WDR45B, WDR47, WDR64, WDR72, WDR77, WDTC1, WEE1, WFDC11, WIPF1, WNK3, WNT11, WNT7A, WNT7B, WWC2, XAF1, XIRP1, XRCC2, XXYLT1, YARS1, ZBED8, ZBTB1, ZBTB14, ZBTB3, ZBTB33, ZBTB35, ZBTB39, ZBTB41, ZC3H12A, ZC3H12D, ZCCHC2, ZCRB1, ZCWPW2, ZDBF2, ZDHHC14, ZDHHC6, ZEB1, ZFAND2B, ZFAT, ZFHX3, ZFHX4, ZFP36L2, ZFP64, ZFP90, ZFYVE28, ZIC3, ZIC5, ZIM3, ZNF133, ZNF169, ZNF212, ZNF217, ZNF250, ZNF283, ZNF311, ZNF316, ZNF365, ZNF367, ZNF385B, ZNF385D, ZNF395, ZNF438, ZNF541, ZNF572, ZNF592, ZNF596, ZNF605, ZNF613, ZNF648, ZNF674, ZNF703, ZNF706, ZNF768, ZNF793, ZNF800, ZNF804B, ZNF829, ZNF845, ZNHIT1, ZNHIT6, ZNRD2, ZPLD1, ZSCAN21, ZSCAN31, ZSWIM5, ZSWIM6
Column: 12711_2018_391_MOESM2_ESM.xlsx-Table_S2-Unnamed_27
Caption: the translated ORF (a) contained a protein domain, based on a search by HMMER v3.1b**2**  Additional file 2. This file contains all supplementary tables relating to the characterisation of goat lncRNAs. Table S2. Candidate goat lncRNAs: a shortlist of novel gene models assessed for coding potential using CPC, CPAT, PLEK, blastp vs. Swiss-Prot, and HMMER vs. Pfam. Table S5. Goat gene models considered non-coding by either CPC, CPAT or PLEK but showing sequence homology to either a known protein (in Swiss-Prot) or protein domain (in Pfam-A). Table S7. Number of novel goat lncRNA gene models identified per chromosome. Table S9. Number of novel goat lncRNA gene models identified, by category. Table S11. Alignments of novel goat lncRNA gene models to sheep, cattle and human lncRNA. Table S20. Expression level estimates for 4392 novel goat lncRNAs, as transcripts per million (TPM), which were assessed using 54 RNA-seq libraries (20 tissues plus one cell type under two different conditions, for each sample four individuals were sequenced)

Genes (82): ACYP2, APPBP2, ATP10A, ATP12A, BATF3, CCNH, CDH2, CDK16, CHIC1, COL19A1, CREG2, DCAF6, DLEC1, DNAH5, DOP1A, DSCAML1, EFHC2, EPHA7, FRMD4B, GLRA1, GPATCH2, GUCY1A2, HAUS6, HS6ST1, IDO2, IL12A, ITM2A, JADE1, KCNQ5, KDM4C, KEL, KIF9, KLHL6, LAMP5, LRAT, LRRTM4, LSM8, MBOAT2, MDGA2, MGST2, NCAM2, NCBP2, NIFK, NKX3-1, NUP133, PARD3B, PHF3, PLBD1, POFUT3, PRM2, PRSS2, PRSS35, PTGER2, RCAN1, RHOB, RPS6KA1, RRM2B, S100A7A, SEC61B, SLC10A1, SLC35B4, SNX29, SPATA9, SUCNR1, TAFA2, TAX1BP1, TBC1D32, TBX22, TDRD3, TEX36, TMEM185A, TMEM200A, TNFSF14, TNMD, TRIML1, UBXN4, USP40, VGLL3, VPS37A, WEE1, YTHDC1, ZC3H8
Column: 12711_2018_391_MOESM2_ESM.xlsx-Table_S5-Unnamed_27

Paper: PMC5926538 (part 5 of 5)
